Paper: PMC7300220
Source: Rummagene, which extracts columns of genes from supplementary tables. Genes are given as human symbols even where the study used another organism, and not in the table's order.

Column: fphar-11-00890.nxml--Gene
Caption: dataset of some children were collected from a previous research (Wang et al., 2018). **Table 2**  Pharmacogenetics analysis and Hardy–Weinberg equilibriumABCB1ABCC4ABCC8ABCG2CYP2C9CYP2C19CYP3A4CYP3A5CYP4F2UGT1A1UGT1A8UGT2B15
Genes (12): ABCC4, CYP3A5, CYP3A4, UGT2B15, UGT1A8, CYP2C19, CYP2C9, ABCB1, ABCC8, ABCG2, UGT1A1, CYP4F2
